Paper: PMC11366902
Source: Rummagene, which extracts columns of genes from supplementary tables. Genes are given as human symbols even where the study used another organism, and not in the table's order.

Column: main.nxml-Table_1-Sequence
Genes (7): AFG2A, CTNNBL1, DCDC2C, FRAS1, NINL, SEMA5B, THAP4
